Gene lists read by software from the paper's tables and supplementary files (Rummagene). Names were converted to human gene symbols, whatever the organism studied; row order is not kept.

Genes (728): TNN, NRP2, PCDHGA1, RAI1, EXTL1, LRRC8B, SKIC2, TDRD15, ZNF169, SERPINA12, CYP20A1, SAXO4, DSG4, ADGRB2, ADHFE1, CDK12, CCDC183, POLA2, ZNF334, TUBGCP2, CYP2D6, SETD2, VRK3, KIAA1549, PLXDC2, IK, RNF150, PRRT4, PCSK6, SLC22A8, PLA2G3, PYGO1, TMPO, RNF207, SH2D4B, SYNE1, IMPDH1, EPB41L4A, EXTL3, DOCK2, RASAL3, MAST2, MANBA, TMC8, ANPEP, KRTAP10-5, KANK1, ERCC6, DOK7, RNF126, CLCNKB, SPATA31D4, MASP1, IVNS1ABP, ACSM2A, LRBA, CACNA2D2, SLCO2A1, FXYD3, THBS2, CTF1, GLT8D2, ITM2C, FRMPD2, MSL1, BCL2L14, F7, DNAJC16, NUP153, ZNF526, CIMIP2A, ACAP3, ALDH3B2, ABCA5, PCARE, LAMA5, MRPL58, SPATA18, FUBP3, RNASEH2A, DELE1, CCDC81, RIMBP3, WASHC3, DOC2B, ZNF766, ZNF124, SERHL2, SPATS2L, KPNA2, MEIS3, APOL6, UVSSA, PRAMEF4, KRTAP5-4, PCNX1, PDGFRL, KNSTRN, DYNC2H1, ITPK1, MEI1, C2orf81, GABRA6, NCAPD2, ABCA9, CELSR3, NMRK2, DCHS2, IQGAP3, SEMA5B, SRFBP1, SCN4A, ZNF491, LRFN3, ZMIZ2, C3orf70, VPS18, NLRC5, KRT77, CFB, SORL1, NRDE2, CD177, ZNF559-ZNF177, ATP1A3, NPDC1, OR10G2, CNTN2, GGTLC1, YBX1, NAA15, CMA1, CEP112, FBXO22, CFHR4, XCR1, KRT79, DNMT1, CROCC2, OR6C68, HMCN2, DIO2, CD93, CRYBG3, ZDHHC13, TAF6L, DACT1, WIF1, ZCCHC3, BCKDHA, CTU1, PTGFRN, FHAD1, SLC5A9, MUC21, EFCAB6, ZNF215, ATP6V1F, EGR1, OR5AP2, CUBN, OR1F1, CAPN14, KRTAP4-7, RIMS2, CES5A, CEACAM8, GLB1L, TMEM160, SPNS1, NOP14, C2CD2, PPFIA3, RYR1, HOXD1, BLTP2, UMODL1, PANK4, SPEN, NBPF1, NPIPB5, MYBPC3, PUM1, FOXO3, TMEM200C, NOVA2, KCNS1, EIF3B, EFHD2, SOWAHC, OR4X2, TEKT3, IGFALS, ETV3L, POLDIP3, MGAT5B, CDS2, DENND6A, ASRGL1, CENPF, ZNF559, BAZ2A, ZNF823, ZBTB25, R3HDML, CD9, ATP6V1G1, PLA2R1, WDR90, DLL3, REXO1, ZNF43, MAP4, CCNJL, INVS, FMO5, APOL2, VPS37C, ARHGAP31, ZNF506, DSG2, SDC1, LHPP, CEACAM1, P2RY1, ZC3H10, CORIN, S1PR2, POFUT1, NUFIP2, NHSL1, CSF2RB, KIF9, CD300A, ZNF469, PINLYP, DNAAF8, SLC26A1, CSRNP3, POU4F3, CASP7, RP1, APEX1, SIAH2, MME, FBXO27, RPL32, XRN2, P2RX1, MAMSTR, SBK3, MYH14, TBC1D1, TARS3, TPK1, ZNF23, TAS2R40, RMI1, KIF26A, NBPF26, SACK1E, COL4A2, PACS2, SLC19A1, PSG9, ABCA4, IL33R, SLX9, ZNF208, DDX11, GAPDHS, XKR5, PLEKHA7, KCNJ18, GBP1, CCER1, SLITRK3, ZNF180, VARS2, OR52E5, ZFYVE9, CYP2A7, GOLGA8G, ZP4, GPA33, RYR3, DNM1, NBEAL1, SCYL2, NCKAP1L, MMEL1, TM6SF2, CWF19L1, PODXL, PRKDC, KRT72, SLC66A1, SLC22A5, OVOL3, AHNAK, SOAT2, NIPSNAP2, XXYLT1, GPR161, CYB5R3, ACP2, C6orf132, SEC31B, PPP1R16A, PRIM1, IKZF2, NECTIN2, PLEKHM2, OR8H3, PDE4DIP, PARP6, SCEL, XIRP1, DISP2, MYO10, RGS9BP, WBP2NL, DHPS, ZNF177, MXRA7, FRY, GPSM1, BCL2L13, AXIN1, TPR, DDI2, AP3B2, RNF213, C9orf43, MSGN1, KLF4, GPC5, CEACAM21, SPAG9, TCHH, COBL, IL12RB1, DMPK, COL5A1, NUP50, NDRG1, MUC4, DRC5, MMD2, LRRC49, NPAP1, GPX7, COL17A1, SIGLEC10, NBPF14, DHX35, UPK1A, PPIE, ZNF835, SLC12A1, ZNF224, BYSL, MDC1, MRPL38, PHKG1, SMTNL2, MYO3A, ZNF93, HERC2, CAMSAP2, PRAMEF9, APOBEC3A, FAHD2B, RB1CC1, MPHOSPH8, CFAP54, MAZ, ZNF229, CLEC4M, VWDE, MIB2, XIRP2, APOBEC3C, MPDZ, TAF4, IRS2, PPP1R37, UBE2Q1, CDKN1C, RNASE1, RNF114, ZAN, MAST3, N4BP2L2, PSME1, KIF21A, DYRK1B, OGFOD2, AP4B1, MRPL51, PIAS4, ZNF728, DCLRE1A, RNF223, SBSN, LTB4R, PCDH18, HOMEZ, HIF3A, PCDHGB4, CHTF18, PPL, USP6NL, AIRE, PARPBP, HERC1, CGA, ROBO4, ZMYM6, SIPA1L3, MX1, CREB3L3, GRIN3A, FAT1, AMT, NEBL, ZNF543, MGA, MUC17, TIPE3, FAF1, UGT2B11, VWA2, ACP7, OR5D13, ZNF45, CHST8, TIAM2, OTUD4, DKK1, TMPRSS7, RNF26, IGSF5, HRH1, KANSL2, BRDT, SRA1, OVCH2, HIPK2, OR5M8, NKX3-2, MYH11, ETV6, MBIP, DOCK8, ZNF441, OR51F1, NOTCH1, CTNND1, GJB7, USP20, KIF20B, YLPM1, DENND4C, CNR2, SLU7, OR6M1, COQ8B, SERPINB3, AZGP1, DNAH14, ZNF575, VSIG10L, BDP1, PRSS53, MRPS7, BSN, MAML2, PNMA8B, FAT4, SH3PXD2A, ZNF212, ABCA3, SECISBP2L, HTR5A, CCER2, CFAP77, SGSM3, MMP25, PMS2, SOX8, FOXF2, ZC3H11A, FTCD, PLCH2, GOLGA6L6, TEX10, IFI16, VRK1, ARFGEF3, ZNF106, CFAP410, TAS1R2, ZNF729, FAM120B, PCDHB10, BPI, TP53TG5, JUN, NOC2L, CRYBG2, SCAF1, LRRC36, AKAP12, FAM180B, GRAMD1A, GAR1, TARS1, ERBB3, SPCS2, TNXB, URB1, TRPV1, ERAP2, SPRED1, RASGRP4, FILIP1, EPPK1, CFAP99, KIDINS220, EYS, CATSPERE, TPX2, BANK1, THAP11, MAP3K10, ZSWIM9, LCN6, FLNB, PSTPIP1, FZD8, VCAN, VPS13D, LRP1B, LAMA1, AGMO, ZNF730, CHCHD3, LILRB4, TIGD1, PPP2R3A, PCDH12, CIC, OR6C6, CCDC88B, NCKAP5L, STIM1, AXL, TRPM5, PRSS54, RGS3, CPB1, TAS1R3, CEP20, ITGA11, LILRA2, TTLL5, CEP170, OR9G4, USP53, TTC28, PHGDH, ARHGAP35, ADGRA2, AADAC, LRTM3, ZNF804B, TRIM66, UBN1, CAPN12, CCDC177, VN1R4, CHSY3, MECOM, ALDH16A1, ZNF343, DRD4, HOXA13, OBSCN, MED29, OR51F2, COL7A1, TM9SF1, ZNF782, CFAP263, DCHS1, NEIL2, CGNL1, VAX2, CTU2, CMTM5, CD101, ELP6, ZNF852, TSPYL5, SLX4, BTN1A1, DNAH17, ZBED8, ZFP91, REX1BD, ZNF33B, ZNF716, IFRD2, WDR47, TRIM64B, KLF10, CSN1S1, FASN, PERP, TMEM86B, GALNT8, AHNAK2, SLC38A12, TAP1, ZNF37A, NES, CD24, CACNA1D, OR5H15, ZNF589, KDF1, DPP9, OXA1L, LRRC72, MCRIP2, H3C10, GPAT3, CERCAM, TNRC6A, IL1A, LMO7, RTL1, RBP3, EXOC2, PFKM, DENND4A, MCF2L2, COL6A2, KRT40, ZNF721, PLAAT2, ADAMTSL1, FAM229B, PRRX2, PKHD1, KANK2, PKD1L1, OR5B17, CNTN5, BMP8B, ASB5, RBPMS2, TAPBPL, ARHGAP5, ADAMTS8, CNNM1, MOV10, FAM131C, HAUS5, CYYR1, FN1, EXOC6B, SLC45A2, RNASE4, DAAM2, BICRA, SULT1C2, CPT1C, BRME1, APC, ARHGEF5, CLDN17, CYP2J2, CKM, ZNF236, IGFBP2, HELZ2, GALNT11, SERPINA9, KMT2B, CACNA1E, KLHL31, NPC1L1, DISP1, SPATA31A1, CMIP, ALKBH3, NPHS1, ZNF347, ALDH2, MUC5AC, RIMS1, MUC16, LAMA3, TAPT1, ADGRV1, AFF3, SPECC1, GPRC6A, PPP1R15A, ZSCAN5C, SLC35G5, RBM38, SLC29A2, MYO15A, KRT3, MYH1, PCCB, DRICH1, CCDC88C, OR10J5, TRPC7, ZNF516, WDR75, CLIP4, DHX34, C9orf50
Column: 401_2024_2721_MOESM5_ESM.xlsx-S_Table_1-GENE

Genes (729): GAPDHS, EIF3B, PFKM, MASP1, CDKN1C, ZNF37A, TRPV1, ZNF491, ADHFE1, MXRA7, CACNA1D, YBX1, VRK1, KPNA2, NAA15, EXTL1, KIF20B, DNAH17, GPR161, FAM229B, SOWAHC, AMT, OR8H3, PPP1R16A, EGR1, CYP20A1, FN1, MGAT5B, NLRC5, ATP6V1G1, LRRC8B, MYO10, CDK12, ACSM2A, OVOL3, TPK1, DNMT1, RMI1, ZCCHC3, BCL2L14, TAS1R2, AXL, CES5A, RBM38, CFAP54, TTLL5, ADGRV1, DIO2, SIAH2, TRPM5, COL4A2, SLC45A2, MYH1, TM9SF1, ACAP3, AGMO, KRT40, ACP7, TP53TG5, ZNF441, IK, PLCH2, OR10J5, KRT3, IKZF2, PHGDH, CNTN2, FAHD2B, IL33R, SOAT2, NOVA2, PODXL, JUN, CELSR3, CIMIP2A, BTN1A1, HOXA13, CMTM5, NUP153, ZSWIM9, GPRC6A, AADAC, TRIM64B, FRY, NUFIP2, FBXO22, TAPT1, TM6SF2, ZNF169, PLEKHM2, EXTL3, KRTAP5-4, HMCN2, REX1BD, LILRA2, MME, PCARE, TNXB, STYXL2, URB1, DDX11, CPB1, RYR3, LAMA3, CFAP99, CFAP263, ZNF43, GRIN3A, GALNT8, VWA2, ABCA9, NPHS1, PRIM1, HERC1, LRRC72, PKD1L1, KRTAP10-5, AP3B2, IGSF5, TMC8, GAR1, ZMYM6, NBPF14, NOC2L, BCKDHA, RNF223, NRP2, IRS2, P2RX1, CDS2, RBPMS2, ERBB3, MANBA, PYGO1, DKK1, NBPF26, ZMIZ2, EFCAB6, DOC2B, ZNF892, NEBL, XIRP1, KIF21A, GPSM1, CATSPERE, MRPL38, NBEAL1, RNF150, GLT8D2, MIB2, ZNF516, CYB5R3, DOCK2, FOXF2, EXOC6B, PRRX2, GRAMD1A, NCKAP1L, CEACAM1, ASRGL1, FAF1, IQGAP3, FXYD3, DYRK1B, OXA1L, FAM180B, ATP6V1F, HAUS5, MAP3K10, XXYLT1, ADAMTS8, RNF207, SOX8, CASP7, UBN1, KRT77, LCN6, AKAP12, SLC22A5, CCNJL, KLF4, DOK7, SEC31B, ZNF23, SCAF1, APC, ZNF347, CLDN17, COL5A1, BAZ2A, CCER2, DENND6A, ZNF469, ZFP91, MAMSTR, CENPF, ZNF721, POU4F3, POLDIP3, THBS2, MUC5AC, TRIM66, GPAT3, CD101, NPDC1, CD300A, HELZ2, EXOC2, ABCA4, CD93, ZNF45, ZNF835, ZNF730, PPP1R15A, PCDH12, HIPK2, CORIN, OGFOD2, XRN2, KLF10, PRSS54, KCNS1, PSTPIP1, ZNF543, GBP1, CTU2, CHCHD3, UGT2B11, CFAP77, WDR90, FRMPD2, SERHL2, ZNF212, CFHR4, LAMA5, OVCH2, ABCA3, SPAG9, OR4X2, HRH1, MMEL1, KIAA1549, C6orf132, PRAMEF4, CD9, ZNF180, OR6C68, XKR5, SLC66A1, TDRD15, CEP170, ZNF208, GJB7, NUP50, RNASEH2A, TTC28, DNAH14, PPP2R3A, SRFBP1, TAF4, PCSK6, MDC1, CYP2J2, VAX2, LMO7, CCDC177, APOBEC3C, ZBED8, RASAL3, ELP6, ZNF334, GALNT11, PARPBP, SPATA31D4, ZNF93, LAMA1, CAPN14, HTR5A, DAAM2, STIM1, PLXDC2, ERCC6, DNAAF8, RGS9BP, PERP, IGFALS, ZSCAN5C, MEIS3, TPX2, MX1, MUC16, RTL1, TARS3, CTNND1, NEIL2, TIGD1, CNTN5, OR5H15, FZD8, OR6M1, MUC21, ALDH16A1, CKM, OR1F1, NES, TIPE3, CMIP, RPL32, HERC2, ETV6, TMPO, CIC, CGNL1, CHST8, KRT72, CCDC81, PCNX1, CYP2D6, CEACAM8, EYS, DISP2, MPDZ, CLCNKB, NCAPD2, USP6NL, NRDE2, NOTCH1, KIF9, KIF26A, MPHOSPH8, SACK1E, USP53, PRKDC, C9orf50, CFAP410, ZBTB25, KRTAP4-7, CYP2A7, SBSN, ALKBH3, KCNJ18, VSIG10L, ARFGEF3, DRICH1, ZNF729, GPA33, CAPN12, KIDINS220, OR5M8, SIGLEC10, XIRP2, CD177, AP4B1, SPATA18, NECTIN2, MRPL51, APOBEC3A, R3HDML, ZNF106, DRC5, HIF3A, N4BP2L2, SPEN, KRT79, ZNF229, CLEC4M, DNAJC16, ARHGAP5, MRPL58, ERAP2, ZNF224, CD24, GOLGA6L6, MSL1, DMPK, ADAMTSL1, LRRC36, HOXD1, NCKAP5L, SPCS2, NIPSNAP2, PDGFRL, TAP1, CCER1, CSRNP3, TARS1, C3orf70, BDP1, NPIPB5, SLC26A1, DENND4C, FAT1, DCHS1, VRK3, ZNF236, ZC3H10, ABCA5, CMA1, PTGFRN, ZNF589, PPFIA3, MYO3A, CACNA2D2, RAI1, SYNE1, SULT1C2, UPK1A, SORL1, SCEL, ZNF559-ZNF177, PPP1R37, GOLGA8G, ROBO4, PKHD1, CEP20, CRYBG3, BANK1, BPI, TCHH, EFHD2, P2RY1, ZFYVE9, CSN1S1, COL17A1, F7, OR6C6, ZNF124, CROCC2, RIMS2, USP20, CCDC183, CNNM1, OR51F2, WASHC3, C2CD2, GPC5, FTCD, MYO15A, SPATA31A1, POFUT1, KANK2, COL6A2, PCDHGA1, UMODL1, SKIC2, ADGRA2, YLPM1, DISP1, MAML2, TPR, RBP3, IL1A, INVS, XCR1, UVSSA, H3C10, IFI16, FASN, MAST2, SLC12A1, ZNF506, MAP4, MYH14, DCHS2, OBSCN, AHNAK2, NHSL1, TMEM160, FILIP1, TAF6L, MOV10, PSME1, SPECC1, LRRC49, PUM1, PPL, SGSM3, KMT2B, SLC19A1, DELE1, SRA1, CCDC88C, TUBGCP2, DHX35, DDI2, TSPYL5, MUC4, CERCAM, SEMA5B, RIMBP3, NKX3-2, CFB, EPB41L4A, TMPRSS7, DSG2, VPS13D, SLC22A8, C9orf43, CHSY3, DACT1, MSGN1, COQ8B, ZNF728, MMD2, RNF114, DHPS, WDR75, BRME1, MYH11, OTUD4, ARHGEF5, LRTM3, MAST3, PINLYP, ZNF33B, CAMSAP2, SIPA1L3, WDR47, SAXO4, DENND4A, LRBA, FAM120B, KLHL31, MGA, ZP4, SECISBP2L, IFRD2, ATP1A3, BMP8B, SPATS2L, OR10G2, PCCB, CTU1, OR5B17, LRFN3, TAS2R40, CWF19L1, PCDHGB4, AIRE, RNF213, TMEM86B, PIAS4, AFF3, AHNAK, DRD4, PCDHB10, KDF1, ZDHHC13, NMRK2, SCYL2, KNSTRN, ZNF804B, PARP6, ZAN, ACP2, DPP9, TRPC7, SH3PXD2A, RNASE4, TMEM200C, CPT1C, FMO5, CCDC88B, CREB3L3, TEKT3, MEI1, LILRB4, APOL6, WBP2NL, VPS37C, MMP25, DOCK8, ETV3L, APOL2, GGTLC1, RNF126, CTF1, SERPINA12, BSN, ZNF823, BICRA, CACNA1E, MED29, ZNF343, KANSL2, SLC35G5, PLA2G3, IL12RB1, EPPK1, OR51F1, FHAD1, SLC5A9, TAPBPL, VN1R4, MAZ, APEX1, WIF1, ZNF766, ARHGAP35, KANK1, SPRED1, SH2D4B, DCLRE1A, FAM131C, CRYBG2, NOP14, DNM1, ZNF559, VCAN, GABRA6, ADGRB2, LTB4R, ITPK1, POLA2, SLX9, SDC1, AXIN1, VARS2, LOC400499, CLIP4, ITGA11, ARHGAP31, BYSL, ASB5, SLITRK3, CYYR1, AZGP1, GPX7, NBPF1, ZNF716, OR52E5, PMS2, DSG4, NPAP1, MUC17, PRSS53, PPIE, RNASE1, RB1CC1, ZNF526, SERPINB3, FLNB, REXO1, IMPDH1, BRDT, RYR1, VPS18, DYNC2H1, PDE4DIP, ALDH2, ANPEP, UBE2Q1, MCF2L2, ZNF575, PACS2, DLL3, ALDH3B2, TBC1D1, TEX10, OR5D13, SMTNL2, CSF2RB, PANK4, SPNS1, BLTP2, S1PR2, PHKG1, PLEKHA7, SLCO2A1, DHX34, RNF26, COL7A1, ZC3H11A, TAS1R3, CUBN, ZNF177, PLA2R1, SLC38A12, PRAMEF9, FBXO27, MBIP, RASGRP4, MCRIP2, NPC1L1, SLX4, OR9G4, RP1, VWDE, SLU7, TIAM2, TNRC6A, OR5AP2, CEACAM21, PNMA8B, LRP1B, ZNF215, RIMS1, CNR2, GLB1L, CEP112, MYBPC3, PRRT4, SCN4A, PLAAT2, SBK3, LHPP, FUBP3, ITM2C, IGFBP2, SERPINA9, RGS3, FOXO3, CGA, BCL2L13, CHTF18, COBL, FAT4, THAP11, SLC29A2, SETD2, NDRG1, IVNS1ABP, MECOM, MRPS7, TNN, PSG9, ZNF852, PCDH18, ZNF782
Column: 401_2024_2721_MOESM5_ESM.xlsx-S_Table_1-GENEID

Genes (410): PCM1, NCOR2, OVGP1, CASTOR1, CABLES1, ZNF391, LANCL1, FAT2, SMURF1, CFAP46, SYCP3, AASDH, KLC4, LOXL1, COMT, TMEM200A, CS, CITED2, S100A11, CPT1C, ANKEF1, STXBP5, CYP2F1, STAM, CETP, MUC17, DLGAP5, PPP2R3A, LNX1, TMX3, LILRA1, MAP4K3, DMXL1, WFDC10A, EPPK1, FARSB, MYH4, DOCK4, TMPRSS9, ATG4C, ALPK3, NDUFB10, NSMAF, GAREM2, RC3H1, ENO3, KRTAP10-4, YJU2, ANKS6, POTEE, ATP2A3, SPATA31D1, ZDHHC11B, LSR, MMP8, OR13C2, POC5, SHANK1, DUOX2, MLPH, GUCY1A2, AK7, ZNF469, RFX1, PLA2G3, NPHS1, OLFML1, PRSS51, PRM3, CDC45, ZXDC, APC, EMILIN2, MYO16, SNUPN, UNK, FBXO39, ANKRD36B, STXBP3, RHOBTB3, SLC75A1, TENM3, UNC45A, TEKT1, OR2H1, MDC1, LILRB1, GAS6, VPS53, TGFBI, MARK2, TBC1D2, EDRF1, BRD3OS, OR2T2, NUP160, POFUT4, SMPD3, ACTL7A, ABCA3, KMT2B, ABL1, RFX2, RNASE12, SBF2, CLINT1, SLC15A5, PCSK4, GPAT3, MEI1, RBM12B, ZAN, ALPK2, PARP15, IQCN, POM121L2, INTS14, SETD1B, SLC2A10, CNTLN, CCDC27, EPHA10, ANKHD1-EIF4EBP3, PAPOLB, CLK3, ZNF33A, SNX7, ZNF735, EIF3A, PDPR, ELF3, UBXN6, CSMD3, EFCAB8, NTSR1, CCNA1, POLR1G, POLE, GGCT, USP47, KMT2D, TAMM41, PSD4, AP3B1, NT5DC2, CNKSR1, CYP2A13, SMG6, C2CD4D, NLRP6, IVL, TTN, ELP6, PRODH2, MFSD12, DTWD2, MFGE8, DLC1, WNT5A, ROS1, OR6S1, ITGB4, NFIB, ZDHHC11, FAM186B, ZBTB11, CAPN15, STAMBPL1, NEU1, SHISA2, MGAT4B, EFCAB6, ARHGAP40, MCTP1, NHERF1, TFB1M, HNF1A, ARRDC1, COBLL1, SYTL1, APOBEC2, SLC6A19, SSC5D, OR1L4, ATOSA, PI15, TRDN, MUCL3, NIPBL, PLPP5, PROS1, SHROOM3, ESYT2, ITGAX, CLEC4M, ARHGAP10, MAPKAP1, IL6ST, EMC10, UCK2, ZNF268, ASPM, FN1, RAB3C, PSG6, KAT6A, ARPC1B, SPNS3, FAM149B1, CHPF2, CCDC85B, POLR3C, SPTBN4, ZNF441, KLHDC7A, RAB17, NUCB2, DNHD1, SPOCD1, FNDC7, MYO1E, FAM13A, EP300, SLC12A9, CHST13, ZNF473, CYP7B1, NOS3, ADAMTS15, PIGB, RPS6KB2, PGLYRP2, DHRS4L2, PKHD1, MROH1, NUDCD3, TREM2, DNAH12, CHMP2A, SPATC1, RAD50, CHAT, TNS4, ANKHD1, TLR6, RSBN1, KIAA1549L, GCSAM, SLC43A2, SLC44A2, RELN, ARHGAP27, ZNF318, CSGALNACT1, HYDIN, DHX34, KNSTRN, PHLDB3, LRRCC1, TRPM3, FAM110D, KIAA0586, HIC2, SNX29, EBF4, BTC, NUDT16L1, SEC14L2, GALNT10, UNG, DBH, ALX1, IFNGR2, ANXA6, PCDHA8, PCDHA10, CLU, CIC, PRKD3, WDR90, ADGB, CNTN2, LMNTD2, TMEM236, ATXN7L2, RTKN2, FOXC1, SF3A2, SFT2D3, OBI1, MICAL2, VSTM2B, PEX26, KISS1, TTC34, TEX44, CHD7, WIPF3, SCAND3, LRIF1, ADPRH, BSCL2, ARMC10, USP42, DOCK6, GRIN2C, CUX2, RASGRP2, LRRC4C, ADAM19, TPO, ZNF281, MTG2, CHRDL2, NEDD4, ICE1, IGSF10, ARHGEF38, DAXX, MFSD6L, TRAPPC12, SECISBP2L, CR2, AZIN1, DOCK8, SBSN, FBXO24, MMP17, C1orf159, GSR, MOSPD3, ITIH2, SCN10A, CYP2C9, GLI2, ZSCAN22, PRDM7, JARID2, UBE3D, PARD3B, REXO1, CSMD1, XRCC5, KMT2C, ZFYVE26, UNC13B, PDLIM5, HNRNPH1, ABHD8, CASR, TXNIP, BPTF, ZNF780A, KRT5, PRKD2, BOP1, PRKACA, PML, PTPRQ, CDC42BPG, SIX2, KCNU1, AP1AR, FRS3, FASN, GIMD1, RHBDF2, PPM1J, CRISP1, ZNF273, PIEZO1, ADAMTS14, FOS, TUFT1, PIP5KL1, PRSS58, C2CD3, HELZ, MUC16, CARS2, ZCCHC7, ZBP1, TSNARE1, ADCY10, FBXW8, COL5A1, WDR3, TMEM108, HAGH, ABCA7, PDCD2L, LIG1, NOTCH1, GSTM5, ROR2, NLRC3, MPDZ, HEMK2, PGAM5, WDR97, IRAK3, ISLR, CDCP1, PTK2, TMEM41A, MYBL1, NRG2, FRAS1, DGKH, IGFN1
Column: 401_2024_2721_MOESM5_ESM.xlsx-S_Table_2-GENE

Genes (412): PEX26, EPPK1, NTSR1, TEKT1, ATP2A3, GAS6, ZCCHC7, UNG, UNC45A, ESYT2, COL5A1, SNX29, ACTL7A, UCK2, GALNT10, AP3B1, TMEM236, PPP2R3A, SLC2A10, RAB17, SLC15A5, GIMD1, TMX3, NLRC3, ANKRD36B, CUX2, MARK2, EMILIN2, JARID2, SMPD3, MFSD6L, FOXC1, AK7, MMP8, DBH, WFDC10A, ZNF441, ELF3, FARSB, ANKEF1, LSR, PARP15, KMT2D, WNT5A, ZNF281, FAM149B1, EPHA10, OVGP1, IFNGR2, CDCP1, WDR90, GSR, MYH4, SIX2, SETD1B, NPHS1, SHISA2, PLPP5, AASDH, ATXN7L2, CITED2, MYBL1, EIF3A, SBSN, POLE, PPM1J, NLRP6, HIC2, CETP, COMT, CDC42BPG, PRRT1B, NUCB2, MTG2, UNK, STXBP5, ZBP1, OR2H1, MLPH, MOSPD3, AP1AR, TGFBI, FNDC7, DHRS4L2, EFCAB6, OBI1, CLU, ITGB4, TMEM108, VPS53, SF3A2, MAPKAP1, FBXO24, DAXX, TBC1D2, ADAMTS14, S100A11, ITIH2, MUC17, YJU2, PDPR, ARMC10, ZNF268, CLINT1, PCSK4, TMEM41A, RTKN2, DUOX2, DGKH, ARRDC1, PSG6, ARHGAP27, GLI2, TTN, ABL1, HAGH, TFB1M, UBXN6, STXBP3, OR13C2, PIGB, CPT1C, ARHGAP10, UNC13B, USP47, CHRDL2, CAPN15, INTS14, NEDD4, SMG6, VSTM2B, COBLL1, DLC1, IL6ST, LILRB1, ARHGAP40, FAT2, TRAPPC12, PI15, ZXDC, PRKD2, RHBDF2, DHX34, CASR, FAM13A, CSMD1, ADCY10, DNHD1, MFGE8, HEMK2, FN1, APOBEC2, LRIF1, ARPC1B, SPNS3, LMNTD2, KCNU1, RPS6KB2, CCNA1, ABHD8, LANCL1, PIEZO1, APC, SCN10A, SPOCD1, CHMP2A, RFX2, LOXL1, RC3H1, NUDT16L1, LNX1, ANKHD1-EIF4EBP3, POLR1G, ZFYVE26, KRT5, PRSS58, CNKSR1, SNUPN, SLC44A2, ADGB, ISLR, ZNF780A, LRRCC1, BRD3OS, OR1L4, EDRF1, GGCT, ICE1, ZNF391, TSNARE1, CABLES1, ALX1, MFSD12, WDR97, SPATA31D1, POLR3C, PRSS51, TEX44, TUFT1, MROH1, CLEC4M, TXNIP, CARS2, ZNF473, BOP1, MGAT4B, POTEE, STAMBPL1, ELP6, GAREM2, C2CD4D, PCM1, FASN, NIPBL, TENM3, ZDHHC11B, PSD4, MYO16, BSCL2, PGAM5, SLC12A9, KNSTRN, ZNF318, MICAL2, POC5, PRKD3, PRODH2, POFUT4, TPO, CSGALNACT1, PHLDB3, REXO1, DOCK4, RASGRP2, ZSCAN22, CNTN2, LIG1, CS, ADAM19, ZNF469, LILRA1, SECISBP2L, WDR3, KRTAP10-4, LRRC4C, SEC14L2, SPATC1, CYP2C9, NDUFB10, TREM2, HNF1A, ANXA6, PRKACA, ARHGEF38, NOTCH1, CHST13, SYTL1, ZNF33A, FRS3, DOCK6, USP42, ALPK3, PTK2, GPAT3, PIP5KL1, AZIN1, SBF2, ROR2, PML, XRCC5, ATG4C, ANKS6, CYP2F1, TMPRSS9, SLC43A2, PAPOLB, ADPRH, WIPF3, MARCHF5, GRIN2C, TRDN, NRG2, FAM110D, OR2T2, BTC, IGSF10, DTWD2, IVL, MDC1, PKHD1, C1orf159, IQCN, SSC5D, CLK3, EP300, ASPM, PLA2G3, CFAP46, KIAA1549L, FBXO39, NOS3, TMEM200A, STAM, CCDC27, SHROOM3, SCAND3, ADAMTS15, NUP160, BPTF, PDLIM5, DMXL1, HYDIN, MYO1E, IRAK3, TNS4, GCSAM, HNRNPH1, ITGAX, SMURF1, CNTLN, RBM12B, GSTM5, ZNF273, HELZ, MMP17, ENO3, CHPF2, DOCK8, EFCAB8, PRDM7, NFIB, CDC45, OLFML1, ABCA7, SLC6A19, MUCL3, RELN, UBE3D, PROS1, SPTBN4, FBXW8, ALPK2, NEU1, DNAH12, EMC10, KAT6A, C2CD3, GUCY1A2, ZNF735, RHOBTB3, FOS, TAMM41, SYCP3, OR6S1, MEI1, KIAA0586, RNASE12, TTC34, KLC4, RAB3C, FAM186B, TLR6, SHANK1, POM121L2, CRISP1, PRM3, KMT2C, NT5DC2, DLGAP5, RAD50, RSBN1, KMT2B, ZAN, PCDHA10, PTPRQ, ATOSA, IGFN1, CHAT, ZDHHC11, FRAS1, ZBTB11, NUDCD3, PCDHA8, CCDC85B, MPDZ, EBF4, PARD3B, MCTP1, SFT2D3, ANKHD1, KISS1, MAP4K3, KLHDC7A, CSMD3, PGLYRP2, CYP7B1, REELD1, NHERF1, NSMAF, CYP2A13, RFX1, CHD7, SLC75A1, TRPM3, MUC16, CR2, PDCD2L, ABCA3, CASTOR1, CIC, ROS1, SNX7
Column: 401_2024_2721_MOESM5_ESM.xlsx-S_Table_2-GENEID

Genes (21): RAD51D, GSTM1, C2CD4D, ANKRD36B, CNTN2, EPPK1, NSMAF, SLC3A1, IFNA10, BRD3OS, ZNF45, ZNF180, PDLIM5, VWDE, CEACAM7, SNX29, CKM, ESPN, ATOSA, ZNF224, CYP2F1
Column: 401_2024_2721_MOESM5_ESM.xlsx-S_Table_3-GENE

Paper: PMC11006751
